Paper: PMC11974580
Gene lists read by software from the paper's tables and supplementary files (Rummagene). Names were converted to human gene symbols, whatever the organism studied; row order is not kept.

Column: JSP2-8-e70064-s003.xlsx-Sheet1-CLUH
Genes (49): EEF1A1, EEF1A2, EEF1B2, EEF1D, EEF1G, EEF2, EEF2K, EIF1, EIF1AX, EIF1AY, EIF2AK1, EIF2AK2, EIF2AK3, EIF2B1, EIF2B2, EIF2B3, EIF2B4, EIF2B5, EIF2S1, EIF2S2, EIF2S3, EIF3A, EIF3B, EIF3C, EIF3D, EIF3E, EIF3F, EIF3G, EIF3H, EIF3I, EIF3J, EIF4A1, EIF4A2, EIF4B, EIF4E, EIF4EBP1, EIF4EBP2, EIF4EBP3, EIF4G1, EIF4G3, EIF4H, EIF5, EIF5A, EIF5B, EIF6, ETF1, GSPT2, PABPC1, PAIP1
